Paper: PMC4477834
Source: Rummagene, which extracts columns of genes from supplementary tables. Genes are given as human symbols even where the study used another organism, and not in the table's order.

Column: main.nxml--Gene; main.nxml--Protein
Caption: plasma membrane and are inhibited by bumetanide, furosemide and several other structurally similar compounds (**Table 1**)  Major characteristics of Cl−-coupled cation cotransportes.1, 3NKCC1NKCC2NCCKCC1KCC2KCC3KCC4
Genes (7): SLC12A1, SLC12A2, SLC12A3, SLC12A4, SLC12A5, SLC12A6, SLC12A7
